Paper: PMC10894266 (part 1 of 5)
Source: Rummagene, which extracts columns of genes from supplementary tables. Genes are given as human symbols even where the study used another organism, and not in the table's order.

Column: 42003_2024_5898_MOESM3_ESM.xlsx-endometriosisFDR_0_05-gene_id
Genes (1006): AADACL4, ABCA10, ABCB8, ABCC4, ABCC9, ABI2, ABI3BP, ABL1, ABL2, ABLIM2, ABTB2, ACER3, ACKR4, ACSL1, ACTBL2, ACTR3C, ADAMTS1, ADAMTS2, ADAMTS8, ADAMTS9, ADAMTSL2, ADAMTSL5, ADAP1, ADCY1, ADCY4, ADGRB2, ADISSP, ADM2, ADPRHL1, ADRA2C, AFAP1L2, AFF3, AGAP1, AGFG2, AGPAT3, AHRR, AK5, AKAP13, ALDH3B1, ALG2, ALOX15B, ALPL, ALS2, AMIGO2, AMPD3, ANKRD13A, ANKRD13B, ANXA13, APOD, APOE, APOO, ARHGAP18, ARHGAP20, ARHGAP29, ARHGAP44, ARHGEF19, ARHGEF2, ARHGEF26, ARL3, ARL4C, ARL8B, ARMCX1, ARNT, ARSB, ASAP1, ASAP2, ASL, ASPH, ASPHD2, ASRGL1, ASTN2, ATCAY, ATF3, ATG14, ATP11C, ATP1A1, ATP2B1, ATP2B4, ATP6V0E1, ATP6V1A, ATP8A2, ATP8B1, ATP9A, ATPSCKMT, ATXN2L, ATXN7L1, AUP1, AVPR1A, AXL, B3GNT2, B4GAT1, BAHCC1, BAIAP2L1, BAX, BBC3, BBX, BCAR1, BCAR3, BCL2L1, BCOR, BEX2, BICC1, BICDL1, BIRC3, BLCAP, BLTP3A, BMAL1, BMAL2, BMF, BMPER, BMPR2, BTG1, C11orf96, C1GALT1, C1GALT1C1L, C1orf198, C1orf21, C21orf91, C4A, C4B, C6orf120, C6orf132, CABIN1, CACNB2, CACNG6, CADM1, CALB2, CAMKK1, CAND1, CAPRIN2, CARD10, CARS1, CASKIN2, CASP1, CASP9, CBFB, CBLN2, CBX5, CCDC125, CCDC14, CCDC184, CCDC85A, CCDC85C, CCN1, CCND1, CD226, CD34, CDC42SE2, CDCP1, CDH24, CDHR3, CDK5RAP2, CDK7, CDK9, CDKN1C, CEBPG, CELF2, CELSR2, CEMIP2, CEP126, CEP15, CEP78, CERS6, CES1, CETN2, CFAP221, CFAP300, CFD, CHAC1, CHAF1B, CHCHD7, CHD9, CHDH, CHI3L2, CHODL, CHPT1, CHRDL1, CHRM2, CHST10, CHST11, CHST2, CHST7, CIDEC, CILP, CISD1, CLDND1, CLEC2D, CLIP1, CLMN, CMTM4, CNIH3, CNNM2, CNR1, CNST, CNTN5, COCH, COL12A1, COL13A1, COL28A1, COL4A6, COL5A1, COQ2, COXFA4, COXFA4L2, CPEB2, CPNE2, CREB3L1, CREB3L2, CREB5, CRIM1, CRISPLD2, CROT, CRPPA, CRYAB, CSF2RB, CSRNP1, CSRP2, CST3, CTNNAL1, CTSL, CTSO, CUX1, CYB5R1, CYRIB, DAB2, DACH1, DARS2, DBI, DENND2B, DENND6A, DERL1, DGKI, DHRS7, DIAPH1, DIO2, DIPK2A, DISC1, DISP1, DKK1, DLG3, DMAC2L, DNMT3B, DOCK5, DOCK6, DOP1B, DOT1L, DPF3, DPH3, DPYSL3, DTWD2, DUSP14, DUSP6, DYNC2LI1, DYNLT3, DYRK2, EBF4, ECPAS, EDA2R, EDN1, EEF1A2, EEIG1, EFEMP1, EGR1, EGR2, EGR3, EHD3, EIF2AK3, ELOVL1, EMC3, EMC7, EMILIN2, EML4, EML6, EMP3, ENC1, ENDOD1, ENOX2, ENPEP, ENPP1, EOGT, EPB41, EPG5, EPHA2, ERCC2, ERLIN2, ETHE1, ETS1, ETV4, ETV5, EVA1A, EVA1C, EXD3, EXT1, EXTL2, F2RL1, FADS1, FAH, FAM171A1, FAM171A2, FAM171B, FAM20C, FAM3C, FAM43A, FAM53B, FARP1, FAT1, FBXL17, FBXL3, FBXO22, FBXO32, FBXO34, FBXO44, FBXO8, FBXW11, FCHSD2, FECH, FERMT2, FEZ2, FGF5, FGFR1, FGL2, FHOD3, FIG4, FKBP1A, FKBP5, FLOT2, FLVCR2, FMN2, FMNL3, FOSB, FOSL1, FOXO1, FOXQ1, FRMD4A, FRMD6, FRY, FUCA1, FUT1, FYCO1, FYN, GAB1, GAB2, GAB3, GARNL3, GARS1, GAS1, GBP4, GCNT1, GDF15, GFPT2, GINM1, GLB1L2, GLI1, GLIPR1, GLUL, GNPTAB, GOT2, GPAT4, GPBAR1, GPD1L, GPER1, GPR161, GPR3, GPR63, GPRC5B, GPSM3, GRB7, GREB1, GRSF1, GSAP, GSDMB, GSR, GSTK1, GTPBP2, HAND2, HDAC4, HDAC7, HDAC9, HDGFL3, HEBP1, HES1, HGSNAT, HID1, HIPK3, HIVEP1, HK2, HMCN1, HMGA1, HMGA2, HRK, HS1BP3, HS6ST1, HSBP1L1, HSD11B1, HSD17B7, HTR1D, HYCC1, ICAM1, ID4, IDS, IER3, IER5, IER5L, IGF1, IGFBP1, IGFBP2, IL13RA1, IL15, IL1R1, IL24, IL27RA, IL32, IL34, IL4R, IL6, IMPA2, INPP5A, INPP5J, INSR, INSRR, IQCK, IRF2BPL, IRS2, ISCA1, ISM1, ISYNA1, ITGA2, ITGA3, ITGA7, ITPK1, ITPKC, ITPRID2, JADE3, JAGN1, JAKMIP3, KAZN, KCNA3, KCNC4, KCNJ8, KCNK6, KCNS2, KCTD12, KCTD2, KCTD21, KCTD7, KDR, KIRREL3, KISS1, KLF15, KLHDC4, KLHL13, KLHL25, KLHL36, KLHL5, KRCC1, KRT15, KRT18, KRT19, KRT8, KRTAP1-5, LAMB1, LAMP2, LAMTOR3, LANCL1, LARGE1, LDLR, LDLRAP1, LEFTY2, LEPR, LGR4, LHFPL6, LIF, LIPA, LMBR1, LMLN, LMO3, LNPK, LNX2, LOC728743, LONRF1, LONRF3, LOXL2, LOXL3, LOXL4, LPAR1, LRATD2, LRFN4, LRPAP1, LRRC61, LRRC73, LRRC8A, LRRC8C, LSS, LTA4H, LTBP2, LTN1, LUM, LYPD1, LYRM2, MADD, MAFF, MAMLD1, MAN1A2, MAOB, MAP2K3, MAP3K4, MAP3K7CL, MAPK10, MAPK7, MAPK8, MAPRE3, MARCHF4, MARS1, MB21D2, MBNL2, MBNL3, MBOAT1, MCC, MCM3, MCM5, MCM7, MCOLN1, MCUR1, MED11, MED13L, MED15, MEDAG, MEIS1, MELTF, MEOX1, MERTK, METRN, MFGE8, MFSD2A, MGAT5, MICAL1, MIPEP, MLLT6, MMP1, MMP10, MMP12, MMP19, MMP3, MMRN1, MOB3B, MORF4L2, MRPL49, MSANTD3, MSI2, MTHFD2, MTMR1, MTR, MXRA5, MXRA7, MYCN, MYEF2, MYLK3, MYO10, MYO16, MYO18A, MYO1B, MYOCD, NAA50, NAALAD2, NAP1L5, NBPF9, NCKAP5, NCOR2, NDFIP2, NDP, NEK6, NEK7, NEO1, NEU3, NF1, NF2, NFAT5, NFE2L1, NFIC, NFIL3, NFKB1, NFKBIE, NHERF2, NHS, NID1, NIPAL2, NIPAL4, NKAIN1, NKD1, NMT2, NPR1, NPR2, NREP, NSD2, NT5C2, NT5DC1, NTM, NTRK1, NUAK1, NUDT16, NUDT9, NXPE3, OAT, OCIAD2, ODAD2, OLFML2B, OMD, ORC2, OSBPL10, OSBPL5, OSR2, OSTM1, OTUD3, P2RY1, P2RY14, P4HA3, PAFAH1B3, PAG1, PAK1, PAPLN, PAQR7, PARM1, PATJ, PC, PCBP1, PCBP3, PCED1B, PCK2, PCNX2, PCNX4, PCYOX1, PCYT1A, PDCD1LG2, PDCD4, PDE8A, PDGFC, PDP1, PELI1, PEMT, PER1, PFKFB3, PFN2, PHACTR2, PHGDH, PHTF2, PI4K2A, PIGH, PIK3CD, PIK3R1, PIP4K2C, PISD, PITPNA, PITPNM1, PKD1L1, PKNOX1, PLCG1, PLCL1, PLCXD2, PLEK2, PLK2, PLK3, PLPP3, PLXNA2, PLXNA4, PMAIP1, POMT2, POPDC1, POU2F2, PPFIBP2, PPIL6, PPM1H, PPM1K, PPP1CB, PPP1R11, PPP1R13B, PPP1R9B, PRAG1, PRDM4, PRDX2, PREP, PRICKLE2, PRIM2, PRIMA1, PRKAB2, PRL, PROK1, PRR5L, PRRT1, PRSS3, PSAT1, PSD, PSG1, PSG3, PSG6, PSIP1, PSTPIP2, PTCHD4, PTPN11, PTPN18, PTPN5, PTPRK, PWWP3B, PXN, PXYLP1, PYGL, PYROXD2, RAB3B, RADIL, RAI1, RAI2, RALGDS, RAMP1, RAMP3, RAP1B, RAP2A, RAPGEF1, RAPGEF3, RAPGEFL1, RARRES2, RASD1, RASGRF1, RASGRF2, RASL10B, RASSF5, RCAN2, REPIN1, RETREG1, RFLNB, RGL1, RGMB, RGS3, RGS5, RHOBTB3, RHOQ, RHOU, RHPN2, RIC1, RINL, RIOK1, RMDN2, RNASEL, RNF13, RNF152, RNF166, RNMT, ROBO3, ROCK2, ROR2, RORB, RP2, RPS6KA6, RRAD, RTKN2, RUMY1, RUNX1, RUNX2, RYR2, SACK1G, SACS, SAFB2, SALL2, SAMD10, SAMD11, SAMD12, SAT1, SAXO6, SBDS, SCAMP2, SCARA5, SCG5, SDK1, SEC62, SECTM1, SELENOK, SELENOS, SEMA4F, SEPTIN11, SEPTIN8, SERINC1, SERINC3, SERTAD4, SERTM2, SFR1, SFRP4, SGCB, SGIP1, SH2B3, SH2D2A, SH3BP5, SH3D19, SH3RF1, SHB, SHISAL1, SHMT2, SHROOM3, SIDT2, SIGLEC15, SIGMAR1, SIPA1L3, SIX2, SIX4, SLC10A3, SLC10A6, SLC14A1, SLC16A1, SLC20A2, SLC25A37, SLC2A8, SLC30A1, SLC35F2, SLC35F3, SLC35F5, SLC37A3, SLC43A2, SLC44A2, SLC45A3, SLC4A2, SLC66A3, SLC6A9, SLC7A5, SLC7A8, SLC9A7, SLCO2A1, SLCO4A1, SLFN12, SMAD1, SMAD3, SMARCC1, SMIM12, SMIM3, SMURF2, SNAI2, SNCA, SNX21, SNX25, SNX8, SOAT1, SP5, SPARCL1, SPRED1, SPRED2, SPRED3, SPRING1, SPRY2, SPRY4, SPTBN1, SPTSSA, SRBD1, SREBF1, SRGAP2, SRI, SSH1, ST3GAL1, STAR, STARD10, STAT3, STAT5B, STAT6, STK24, STON1, STX1B, STX6, STXBP5, SULF1, SYT16, SYTL4, SYTL5, TANC1, TBC1D14, TBC1D2, TBC1D23, TBL1X, TBL1XR1, TBX2, TCEAL1, TCEAL3, TCEAL4, TCF3, TCF4, TCF7L1, TCTA, TCTN1, TCTN3, TEAD4, TENM4, TENT5A, TESK1, TET3, TEX2, TEX29, TFPI, THAP8, THSD7A, TIFA, TIMP3, TIPE1, TLE2, TLE5, TLE6, TMED10, TMED8, TMEM120A, TMEM14A, TMEM150A, TMEM158, TMEM164, TMEM167A, TMEM175, TMEM198, TMEM25, TMEM268, TMEM37, TMEM43, TMEM45A, TMEM87A, TMPO, TMT1A, TMTC4, TMUB2, TMX1, TNFRSF12A, TNFRSF1B, TNFSF18, TNFSF4, TNKS2, TOMM34, TPBG, TPST1, TRIM35, TRIM59, TRIM67, TRPC4, TSC22D3, TSEN15, TSEN2, TSKU, TSPAN31, TTBK2, TTC17, TTC33, TTLL12, TTPAL, TUBA3E, TUT7, TXN, TYMP, UBXN8, ULK4, UNC119, UNC5B, USP10, USP15, USP25, USP32, USP33, USP47, USP53, UVRAG, VAMP4, VASH2, VCF2, VDR, VGLL3, VSTM4, WARS1, WASHC3, WEE1, WHRN, WNK4, WNT4, WT1, WWC2, WWP1, XYLT1, YARS1, YOD1, YPEL5, ZBTB16, ZBTB46, ZDHHC1, ZDHHC16, ZEB1, ZFP36L2, ZFP91, ZFP92, ZHX1, ZHX3, ZMAT3, ZMYM3, ZNF185, ZNF215, ZNF217, ZNF281, ZNF365, ZNF436, ZNF438, ZNF469, ZNF710, ZNF763, ZNF775, ZNF792, ZNF843, ZPLD1, ZSCAN30, ZSWIM4, ZZZ3

Column: 42003_2024_5898_MOESM3_ESM.xlsx-endometriosisFDR_0_05-symbol
Genes (1004): AADACL4, ABCA10, ABCB8, ABCC4, ABCC9, ABI2, ABI3BP, ABL1, ABL2, ABLIM2, ABTB2, ACER3, ACKR4, ACSL1, ACTBL2, ACTR3C, ADAMTS1, ADAMTS2, ADAMTS8, ADAMTS9, ADAMTSL2, ADAMTSL5, ADAP1, ADCY1, ADCY4, ADGRB2, ADISSP, ADM2, ADPRHL1, ADRA2C, AFAP1L2, AFF3, AGAP1, AGFG2, AGPAT3, AHRR, AK5, AKAP13, ALDH3B1, ALG2, ALOX15B, ALPL, ALS2, AMIGO2, AMPD3, ANKRD13A, ANKRD13B, ANXA13, APOD, APOE, APOO, ARHGAP18, ARHGAP20, ARHGAP29, ARHGAP44, ARHGEF19, ARHGEF2, ARHGEF26, ARL3, ARL4C, ARL8B, ARMCX1, ARNT, ARSB, ASAP1, ASAP2, ASL, ASPH, ASPHD2, ASRGL1, ASTN2, ATCAY, ATF3, ATG14, ATP11C, ATP1A1, ATP2B1, ATP2B4, ATP6V0E1, ATP6V1A, ATP8A2, ATP8B1, ATP9A, ATPSCKMT, ATXN2L, ATXN7L1, AUP1, AVPR1A, AXL, B3GNT2, B4GAT1, BAHCC1, BAIAP2L1, BAX, BBC3, BBX, BCAR1, BCAR3, BCL2L1, BCOR, BEX2, BICC1, BICDL1, BIRC3, BLCAP, BLTP3A, BMAL1, BMAL2, BMF, BMPER, BMPR2, BTG1, C11orf96, C1GALT1, C1GALT1C1L, C1orf198, C1orf21, C21orf91, C4A, C4B, C6orf120, C6orf132, CABIN1, CACNB2, CACNG6, CADM1, CALB2, CAMKK1, CAND1, CAPRIN2, CARD10, CARS1, CASKIN2, CASP1, CASP9, CBFB, CBLN2, CBX5, CCDC125, CCDC14, CCDC184, CCDC85A, CCDC85C, CCN1, CCND1, CD226, CD34, CDC42SE2, CDCP1, CDH24, CDHR3, CDK5RAP2, CDK7, CDK9, CDKN1C, CEBPG, CELF2, CELSR2, CEMIP2, CEP126, CEP15, CEP78, CERS6, CES1, CETN2, CFAP221, CFAP300, CFD, CHAC1, CHAF1B, CHCHD7, CHD9, CHDH, CHI3L2, CHODL, CHPT1, CHRDL1, CHRM2, CHST10, CHST11, CHST2, CHST7, CIDEC, CILP, CISD1, CLDND1, CLEC2D, CLIP1, CLMN, CMTM4, CNIH3, CNNM2, CNR1, CNST, CNTN5, COCH, COL12A1, COL13A1, COL28A1, COL4A6, COL5A1, COQ2, COXFA4, COXFA4L2, CPEB2, CPNE2, CREB3L1, CREB3L2, CREB5, CRIM1, CRISPLD2, CROT, CRPPA, CRYAB, CSF2RB, CSRNP1, CSRP2, CST3, CTNNAL1, CTSL, CTSO, CUX1, CYB5R1, CYRIB, DAB2, DACH1, DARS2, DBI, DENND2B, DENND6A, DERL1, DGKI, DHRS7, DIAPH1, DIO2, DIPK2A, DISC1, DISP1, DKK1, DLG3, DMAC2L, DNMT3B, DOCK5, DOCK6, DOP1B, DOT1L, DPF3, DPH3, DPYSL3, DTWD2, DUSP14, DUSP6, DYNC2LI1, DYNLT3, DYRK2, EBF4, ECPAS, EDA2R, EDN1, EEF1A2, EEIG1, EFEMP1, EGR1, EGR2, EGR3, EHD3, EIF2AK3, ELOVL1, EMC3, EMC7, EMILIN2, EML4, EML6, EMP3, ENC1, ENDOD1, ENOX2, ENPEP, ENPP1, EOGT, EPB41, EPG5, EPHA2, ERCC2, ERLIN2, ETHE1, ETS1, ETV4, ETV5, EVA1A, EVA1C, EXD3, EXT1, EXTL2, F2RL1, FADS1, FAH, FAM171A1, FAM171A2, FAM171B, FAM20C, FAM3C, FAM43A, FAM53B, FARP1, FAT1, FBXL17, FBXL3, FBXO22, FBXO32, FBXO34, FBXO44, FBXO8, FBXW11, FCHSD2, FECH, FERMT2, FEZ2, FGF5, FGFR1, FGL2, FHOD3, FIG4, FKBP1A, FKBP5, FLOT2, FLVCR2, FMN2, FMNL3, FOSB, FOSL1, FOXO1, FOXQ1, FRMD4A, FRMD6, FRY, FUCA1, FUT1, FYCO1, FYN, GAB1, GAB2, GAB3, GARNL3, GAS1, GBP4, GCNT1, GDF15, GFPT2, GINM1, GLB1L2, GLI1, GLIPR1, GLUL, GNPTAB, GOT2, GPAT4, GPBAR1, GPD1L, GPER1, GPR161, GPR20, GPR3, GPR63, GPRC5B, GPSM3, GRB7, GREB1, GRSF1, GSAP, GSDMB, GSR, GSTK1, GTPBP2, HAND2, HDAC4, HDAC7, HDAC9, HEBP1, HES1, HGSNAT, HID1, HIPK3, HIVEP1, HK2, HMCN1, HMGA1, HMGA2, HRK, HS1BP3, HS6ST1, HSBP1L1, HSD11B1, HSD17B7, HTR1D, HYCC1, ICAM1, ID4, IDS, IER3, IER5, IER5L, IGF1, IGFBP1, IGFBP2, IL13RA1, IL15, IL1R1, IL24, IL27RA, IL32, IL34, IL4R, IL6, IMPA2, INPP5A, INPP5J, INSR, INSRR, IQCK, IRF2BPL, IRS2, ISCA1, ISM1, ISYNA1, ITGA2, ITGA3, ITGA7, ITPK1, ITPKC, ITPRID2, JADE3, JAGN1, JAKMIP3, KAZN, KCNA3, KCNC4, KCNJ8, KCNK6, KCNS2, KCTD12, KCTD2, KCTD21, KCTD7, KDR, KIRREL3, KISS1, KLF15, KLHDC4, KLHL13, KLHL25, KLHL36, KLHL5, KRCC1, KRT15, KRT18, KRT19, KRT8, KRTAP1-5, LAMB1, LAMP2, LAMTOR3, LANCL1, LARGE1, LDLR, LDLRAP1, LEFTY2, LEPR, LGR4, LHFPL6, LIF, LIPA, LMBR1, LMLN, LMO3, LNPK, LNX2, LONRF1, LONRF3, LOXL2, LOXL3, LOXL4, LPAR1, LRATD2, LRFN4, LRPAP1, LRRC61, LRRC73, LRRC8A, LRRC8C, LSS, LTA4H, LTBP2, LTN1, LUM, LYPD1, LYRM2, MADD, MAFF, MAMLD1, MAN1A2, MAOB, MAP2K3, MAP3K4, MAP3K7CL, MAPK10, MAPK7, MAPK8, MAPRE3, MARCHF4, MB21D2, MBNL2, MBNL3, MBOAT1, MCC, MCM3, MCM5, MCM7, MCOLN1, MCUR1, MED11, MED13L, MED15, MEDAG, MEIS1, MELTF, MEOX1, MERTK, METRN, MFGE8, MFSD2A, MGAT5, MICAL1, MIPEP, MLLT6, MMP1, MMP10, MMP12, MMP19, MMP3, MMRN1, MOB3B, MORF4L2, MRPL49, MSANTD3, MSI2, MTHFD2, MTMR1, MTR, MXRA5, MXRA7, MYCN, MYEF2, MYLK3, MYO10, MYO16, MYO18A, MYO1B, MYOCD, NAA50, NAALAD2, NAP1L5, NBPF9, NCKAP5, NCOR2, NDFIP2, NDP, NEK6, NEK7, NEO1, NEU3, NF1, NF2, NFAT5, NFE2L1, NFIC, NFIL3, NFKB1, NFKBIE, NHERF2, NHS, NID1, NIPAL2, NIPAL4, NKAIN1, NKD1, NMT2, NPR1, NPR2, NREP, NSD2, NT5C2, NT5DC1, NTM, NTRK1, NUAK1, NUDT16, NUDT9, NXPE3, OAT, OCIAD2, ODAD2, OLFML2B, OMD, ORC2, OSBPL10, OSBPL5, OSR2, OSTM1, OTUD3, P2RY1, P2RY14, P4HA3, PAFAH1B3, PAG1, PAK1, PALM2AKAP2, PAPLN, PAQR7, PARM1, PATJ, PC, PCBP1, PCBP3, PCED1B, PCK2, PCNX2, PCNX4, PCYOX1, PCYT1A, PDCD1LG2, PDCD4, PDE8A, PDGFC, PDP1, PELI1, PEMT, PER1, PFKFB3, PFN2, PHACTR2, PHGDH, PHTF2, PI4K2A, PIGH, PIK3CD, PIK3R1, PIP4K2C, PISD, PITPNA, PITPNM1, PKD1L1, PKNOX1, PLCG1, PLCL1, PLCXD2, PLEK2, PLK2, PLK3, PLPP3, PLXNA2, PLXNA4, PMAIP1, POMT2, POPDC1, POU2F2, PPFIBP2, PPIL6, PPM1H, PPM1K, PPP1CB, PPP1R11, PPP1R13B, PPP1R9B, PRAG1, PRDM4, PRDX2, PREP, PRICKLE2, PRIM2, PRIMA1, PRKAB2, PRL, PROK1, PRR5L, PRRT1, PRSS3, PSAT1, PSD, PSG1, PSG3, PSG6, PSIP1, PSTPIP2, PTCHD4, PTPN11, PTPN18, PTPN5, PTPRK, PWWP3B, PXN, PXYLP1, PYGL, PYROXD2, RAB3B, RADIL, RAI1, RAI2, RALGDS, RAMP1, RAMP3, RAP1B, RAP2A, RAPGEF1, RAPGEF3, RAPGEFL1, RARRES2, RASD1, RASGRF1, RASGRF2, RASL10B, RASSF5, RCAN2, REPIN1, RETREG1, RFLNB, RGL1, RGMB, RGS3, RGS5, RHOBTB3, RHOQ, RHOU, RHPN2, RIC1, RINL, RIOK1, RMDN2, RNASEL, RNF13, RNF152, RNF166, RNMT, ROBO3, ROCK2, ROR2, RORB, RP2, RPS6KA6, RRAD, RTKN2, RUMY1, RUNX1, RUNX2, RYR2, SACK1G, SACS, SAFB2, SALL2, SAMD10, SAMD11, SAMD12, SAT1, SAXO6, SBDS, SCAMP2, SCARA5, SCG5, SDK1, SEC62, SECTM1, SELENOK, SELENOS, SEMA4F, SEPTIN11, SEPTIN8, SERINC1, SERINC3, SERTAD4, SERTM2, SFR1, SFRP4, SGCB, SGIP1, SH2B3, SH2D2A, SH3BP5, SH3D19, SH3RF1, SHB, SHISAL1, SHMT2, SHROOM3, SIDT2, SIGLEC15, SIGMAR1, SIPA1L3, SIX2, SIX4, SLC10A3, SLC10A6, SLC14A1, SLC16A1, SLC20A2, SLC25A37, SLC2A8, SLC30A1, SLC35F2, SLC35F3, SLC35F5, SLC37A3, SLC43A2, SLC44A2, SLC45A3, SLC4A2, SLC66A3, SLC6A9, SLC7A5, SLC7A8, SLC9A7, SLCO2A1, SLCO4A1, SLFN12, SMAD1, SMAD3, SMARCC1, SMIM12, SMIM3, SMURF2, SNAI2, SNCA, SNX21, SNX25, SNX8, SOAT1, SP5, SPARCL1, SPRED1, SPRED2, SPRED3, SPRING1, SPRY2, SPRY4, SPTBN1, SPTSSA, SRBD1, SREBF1, SRGAP2, SRI, SSH1, ST3GAL1, STAR, STARD10, STAT3, STAT5B, STAT6, STK24, STON1, STX1B, STX6, STXBP5, SULF1, SYT16, SYTL4, SYTL5, TANC1, TBC1D14, TBC1D2, TBC1D23, TBL1X, TBL1XR1, TBX2, TCEAL1, TCEAL3, TCEAL4, TCF3, TCF4, TCF7L1, TCTA, TCTN1, TCTN3, TEAD4, TENM4, TENT5A, TESK1, TET3, TEX2, TEX29, TFPI, THAP8, THSD7A, TIFA, TIMP3, TIPE1, TLE2, TLE5, TLE6, TMED10, TMED8, TMEM120A, TMEM14A, TMEM150A, TMEM158, TMEM164, TMEM167A, TMEM175, TMEM198, TMEM25, TMEM268, TMEM37, TMEM43, TMEM45A, TMEM87A, TMPO, TMT1A, TMTC4, TMUB2, TMX1, TNFRSF12A, TNFRSF1B, TNFSF18, TNFSF4, TNKS2, TOMM34, TPBG, TPST1, TRIM35, TRIM59, TRIM67, TRPC4, TSC22D3, TSEN15, TSEN2, TSKU, TSPAN31, TTBK2, TTC17, TTC33, TTLL12, TTPAL, TUBA3E, TUT7, TXN, TYMP, UBXN8, ULK4, UNC119, UNC5B, USP10, USP15, USP25, USP32, USP33, USP47, USP53, UVRAG, VAMP4, VASH2, VCF2, VDR, VGLL3, VSTM4, WARS1, WASHC3, WEE1, WHRN, WNK4, WNT4, WT1, WWC2, WWP1, XYLT1, YARS1, YOD1, YPEL5, ZBTB16, ZBTB46, ZDHHC1, ZDHHC16, ZEB1, ZFP36L2, ZFP91, ZFP92, ZHX1, ZHX3, ZMAT3, ZMYM3, ZNF185, ZNF215, ZNF217, ZNF281, ZNF365, ZNF436, ZNF438, ZNF469, ZNF710, ZNF763, ZNF775, ZNF792, ZNF843, ZPLD1, ZSCAN30, ZSWIM4, ZZZ3

Column: 42003_2024_5898_MOESM3_ESM.xlsx-normalFDR_0_05-Unnamed_0; 42003_2024_5898_MOESM3_ESM.xlsx-normalFDR_0_05-gene_id
Genes (359): AARS1, ABCC9, ABI3BP, ABL2, ACACB, ACSL1, ACTR2, ADAM19, ADAMTS1, ADAMTS5, ADCY1, ADISSP, ADM2, ADRA2C, AGFG2, AKAP13, ALDH1L2, ALDH3B1, AMIGO2, ANO6, AP3M2, APOD, ARFGEF1, ARHGAP18, ARHGEF19, ARHGEF2, ARHGEF26, ARNT, ASNS, ASPH, ATF4, ATF5, ATP11C, ATP2C1, ATP8B1, ATXN2L, AVPR1A, AXL, BAIAP2L1, BCAR3, BCL3, BICC1, BMAL2, BTBD10, C6orf120, CA9, CALB2, CARS1, CBX5, CCDC14, CCDC184, CCDC85A, CCL11, CCND1, CCSAP, CD2AP, CDC50A, CDCP1, CDK5RAP2, CDKN1C, CEBPG, CEP126, CEP170, CERS6, CFD, CHAC1, CHST10, CHST11, CHST2, CHST7, CISD1, CNNM2, CNR1, CNTN5, COL12A1, COL13A1, COL28A1, COQ2, COQ4, COXFA4L2, CPNE2, CREB3L1, CRISPLD2, CST3, CTNNAL1, CYB5R1, DACH1, DENND1B, DIAPH1, DISP1, DMAC2L, DNMBP, DOP1B, DPF3, DPP9, DROSHA, DUSP14, DUSP6, DYNC2H1, DYNLT3, EBF4, EEIG1, EGR1, EIF4EBP1, EML4, ENO1, ENOPH1, ENPP1, EPG5, EPPK1, EPRS1, ETV5, EVA1C, EXT1, EZR, FAM20C, FAM3C, FAM53B, FBLN5, FBXO32, FBXO34, FBXW11, FCHSD2, FER, FLNB, FLNC, FOSL1, FOXO1, FRMD3, FRMD4A, FUZ, GAPDH, GARS1, GAS1, GDF15, GLI1, GPR162, GPRC5B, GPT2, GREB1, GRPEL2, GSR, GTPBP2, H2BC11, H2BC21, HAND2, HDAC4, HEXIM1, HMGA1, HMGA2, HS6ST1, HSPA2, HYCC1, IARS1, IER5L, IFFO2, IKZF2, IL33, IL6, IMPA2, INHBE, INSRR, IQCK, ITPK1, ITPRID2, KCNA3, KCTD12, KCTD16, KCTD20, KCTD7, KHDRBS3, KLHL13, KLHL25, KLHL36, KLHL5, KPNB1, KRT15, KRT18, KRT19, KRT34, KRT8, LARGE1, LEFTY2, LHFPL6, LIF, LIPA, LMO3, LOX, LOXL2, LRPAP1, LYPD1, MAGIX, MAOB, MAP3K7CL, MAPK7, MARS1, MATCAP1, MCOLN1, MCUR1, MGAT2, MICAL2, MITF, MMP19, MMRN1, MTHFD2, MTMR1, MXRA5, MYO1B, NAA50, NAALAD2, NARS1, NEDD1, NEK7, NF2, NFIL3, NHS, NKAIN1, NMT2, NTM, NTRK1, NUAK1, NUDT1, NUMB, OMD, OSBPL5, PACS1, PAK1, PAPLN, PCBP3, PCED1B, PCK2, PDCD1LG2, PDCD4, PDGFC, PDK1, PDP1, PER1, PFKP, PFN2, PGM3, PHGDH, PHTF2, PIK3R1, PIMREG, PITPNM1, PKM, PLXNA4, POMT2, POU2F2, PPM1K, PRDX6, PRIMA1, PRKACB, PSAT1, PSD, PSTPIP2, PTPRB, PTPRK, PVR, PWWP3B, PXN, RAB3B, RAI2, RAMP1, RASA1, RASL10B, RBM20, RFX2, RGMB, RGS3, RIC1, RILPL2, RIN3, RNF167, RORB, RPS6KA6, RYR2, SACS, SAFB2, SARS1, SARS2, SCAMP1, SDK1, SEC24B, SEMA5A, SEMA7A, SERPINB7, SERTM2, SH2D2A, SHB, SHMT2, SIK2, SIPA1L3, SIX2, SLC14A1, SLC1A5, SLC2A3, SLC2A8, SLC43A2, SLC6A9, SLC7A1, SLC7A5, SLC7A8, SLC9A7, SMURF2, SNCA, SOCS5, SPRED2, SPRY2, SRGAP2, SSTR1, STK39, STON1, SYT7, SYTL4, SYTL5, TAGLN2, TARS1, TBC1D23, TBL1X, TCEA1, TCEAL3, TCEAL4, TCTA, TEX10, THAP8, THSD7A, TLE2, TMEM150A, TMEM158, TMEM37, TNFSF4, TPBG, TPST1, TRIB3, TRMT112, TSC22D3, TSEN15, TUBA1C, TUBB, UNC5B, USP10, USP32, USP47, WARS1, WBP1, WNK4, WNT7B, WWC2, XPO6, XPOT, YARS1, ZBTB16, ZCCHC8, ZFP91, ZFP92, ZNF281, ZNF703, ZPLD1

Column: 42003_2024_5898_MOESM3_ESM.xlsx-normalFDR_0_05-symbol
Genes (356): AARS1, ABCC9, ABI3BP, ABL2, ACACB, ACSL1, ACTR2, ADAM19, ADAMTS1, ADAMTS5, ADCY1, ADISSP, ADM2, ADRA2C, AGFG2, AKAP13, ALDH1L2, ALDH3B1, AMIGO2, ANO6, AP3M2, APOD, ARFGEF1, ARHGAP18, ARHGEF19, ARHGEF2, ARHGEF26, ARNT, ASNS, ASPH, ATF4, ATF5, ATP11C, ATP2C1, ATP8B1, ATXN2L, AVPR1A, AXL, BAIAP2L1, BCAR3, BCL3, BICC1, BMAL2, BTBD10, C6orf120, CA9, CALB2, CARS1, CBX5, CCDC14, CCDC184, CCDC85A, CCL11, CCND1, CCSAP, CD2AP, CDC50A, CDCP1, CDK5RAP2, CDKN1C, CEBPG, CEP126, CEP170, CERS6, CFD, CHAC1, CHST10, CHST11, CHST2, CHST7, CISD1, CNNM2, CNR1, CNTN5, COL12A1, COL13A1, COL28A1, COQ2, COQ4, COXFA4L2, CPNE2, CREB3L1, CRISPLD2, CST3, CTNNAL1, CYB5R1, DACH1, DENND1B, DIAPH1, DISP1, DMAC2L, DNMBP, DOP1B, DPF3, DPP9, DROSHA, DUSP14, DUSP6, DYNC2H1, DYNLT3, EBF4, EEIG1, EGR1, EIF4EBP1, EML4, ENO1, ENOPH1, ENPP1, EPG5, EPPK1, EPRS1, ETV5, EVA1C, EXT1, EZR, FAM20C, FAM3C, FAM53B, FBLN5, FBXO32, FBXO34, FBXW11, FCHSD2, FER, FLNB, FLNC, FOSL1, FOXO1, FRMD3, FRMD4A, FUZ, GAPDH, GAS1, GDF15, GLI1, GPR162, GPRC5B, GPT2, GREB1, GRPEL2, GSR, GTPBP2, H2BC11, H2BC21, HAND2, HDAC4, HEXIM1, HMGA1, HMGA2, HS6ST1, HSPA2, HYCC1, IARS1, IER5L, IFFO2, IKZF2, IL33, IL6, IMPA2, INHBE, INSRR, IQCK, ITPK1, ITPRID2, KCNA3, KCTD12, KCTD16, KCTD20, KCTD7, KHDRBS3, KLHL13, KLHL25, KLHL36, KLHL5, KPNB1, KRT15, KRT18, KRT19, KRT34, KRT8, LARGE1, LEFTY2, LHFPL6, LIF, LIPA, LMO3, LOX, LOXL2, LRPAP1, LYPD1, MAGIX, MAOB, MAP3K7CL, MAPK7, MATCAP1, MCOLN1, MCUR1, MGAT2, MICAL2, MITF, MMP19, MMRN1, MTHFD2, MTMR1, MXRA5, MYO1B, NAA50, NAALAD2, NARS1, NEDD1, NEK7, NF2, NFIL3, NHS, NKAIN1, NMT2, NTM, NTRK1, NUAK1, NUDT1, NUMB, OMD, OSBPL5, PACS1, PAK1, PAPLN, PCBP3, PCED1B, PCK2, PDCD1LG2, PDCD4, PDGFC, PDK1, PDP1, PER1, PFKP, PFN2, PGM3, PHGDH, PHTF2, PIK3R1, PIMREG, PITPNM1, PKM, PLXNA4, POMT2, POU2F2, PPM1K, PRDX6, PRIMA1, PRKACB, PSAT1, PSD, PSTPIP2, PTPRB, PTPRK, PVR, PWWP3B, PXN, RAB3B, RAI2, RAMP1, RASA1, RASL10B, RBM20, RFX2, RGMB, RGS3, RIC1, RILPL2, RIN3, RNF167, RORB, RPS6KA6, RYR2, SACS, SAFB2, SARS2, SCAMP1, SDK1, SEC24B, SEMA5A, SEMA7A, SERPINB7, SERTM2, SH2D2A, SHB, SHMT2, SIK2, SIPA1L3, SIX2, SLC14A1, SLC1A5, SLC2A3, SLC2A8, SLC43A2, SLC6A9, SLC7A1, SLC7A5, SLC7A8, SLC9A7, SMURF2, SNCA, SOCS5, SPRED2, SPRY2, SRGAP2, SSTR1, STK39, STON1, SYT7, SYTL4, SYTL5, TAGLN2, TARS1, TBC1D23, TBL1X, TCEA1, TCEAL3, TCEAL4, TCTA, TEX10, THAP8, THSD7A, TLE2, TMEM150A, TMEM158, TMEM37, TNFSF4, TPBG, TPST1, TRIB3, TRMT112, TSC22D3, TSEN15, TUBA1C, TUBB, UNC5B, USP10, USP32, USP47, WARS1, WBP1, WNK4, WNT7B, WWC2, XPO6, XPOT, YARS1, ZBTB16, ZCCHC8, ZFP91, ZFP92, ZNF281, ZNF703, ZPLD1

Column: 42003_2024_5898_MOESM3_ESM.xlsx-Day8_Conserved_vs_Unique-Endo_Up_1_4
Genes (430): AADACL4, ABCB8, ABCC9, ABI3BP, ABL1, ABLIM2, ABTB2, ACER3, ACSL1, ADAMTS1, ADAMTS2, ADAMTS8, ADAMTS9, ADAMTSL5, ADAP1, ADCY1, ADISSP, ADPRHL1, ADRA2C, AGFG2, AKAP13, ALDH3B1, ALOX15B, ANKRD13B, ANXA13, APOD, APOE, APOO, ARHGAP20, ARHGEF19, ARHGEF26, ARMCX1, ARSB, ASL, ATP2B4, ATP6V0E1, ATP8A2, ATPSCKMT, AVPR1A, B3GNT2, B4GAT1, BLCAP, BMAL1, BMPER, BTG1, C11orf96, C1GALT1, C1GALT1C1L, C1orf21, CACNB2, CAMKK1, CASP9, CCDC184, CCDC85A, CD226, CDC42SE2, CDKN1C, CELF2, CEP126, CEP15, CERS6, CES1, CETN2, CFAP221, CFAP300, CFD, CHCHD7, CHD9, CHI3L2, CHPT1, CHRDL1, CHST10, CHST11, CHST2, CHST7, CIDEC, CILP, CLDND1, CLEC2D, CLMN, CNR1, COL28A1, COL4A6, COL5A1, COQ2, COXFA4, CREB3L2, CRISPLD2, CRPPA, CRYAB, CST3, CTSL, CTSO, CUX1, CYB5R1, DBI, DERL1, DIPK2A, DISP1, DKK1, DMAC2L, DPH3, DYNC2LI1, EBF4, EEIG1, EFEMP1, EIF2AK3, ELOVL1, EMC3, EMILIN2, EML6, EMP3, ENDOD1, ENOX2, ENPEP, ENPP1, EOGT, ERLIN2, EVA1C, EXTL2, FADS1, FAH, FAM171A2, FAM53B, FBXL3, FBXO32, FBXO8, FERMT2, FIG4, FKBP1A, FKBP5, FLVCR2, FOXO1, FYN, GAB2, GAB3, GARNL3, GAS1, GCNT1, GFPT2, GLB1L2, GLIPR1, GLUL, GPBAR1, GPD1L, GPR161, GPR20, GPRC5B, GREB1, GSTK1, HAND2, HDAC4, HIPK3, HS1BP3, HSD11B1, HSD17B7, ID4, IGF1, IGFBP1, IGFBP2, IL15, IL1R1, IMPA2, INPP5A, INSR, INSRR, IQCK, IRS2, ISCA1, ITPK1, ITPKC, JADE3, JAGN1, KCNC4, KCNJ8, KCNK6, KCNS2, KCTD12, KCTD21, KCTD7, KDR, KLF15, KLHL13, KLHL25, LAMB1, LARGE1, LDLR, LEFTY2, LGR4, LHFPL6, LIPA, LMLN, LMO3, LNPK, LONRF1, LONRF3, LOXL3, LPAR1, LRFN4, LRPAP1, LRRC73, LRRC8A, LSS, LTN1, LUM, LYRM2, MAMLD1, MAOB, MAP3K4, MAPK10, MAPK7, MAPRE3, MBNL2, MCC, MCOLN1, MCUR1, MED11, MED13L, MEDAG, MEIS1, MELTF, MERTK, METRN, MFGE8, MFSD2A, MICAL1, MMP19, MMRN1, MOB3B, MORF4L2, MTR, MXRA7, MYLK3, MYO16, MYOCD, NAALAD2, NAP1L5, NDP, NFE2L1, NFIL3, NID1, NIPAL2, NKAIN1, NKD1, NPR1, NTRK1, NUDT9, NXPE3, OAT, OLFML2B, OMD, OSBPL10, OSBPL5, OSR2, OSTM1, P2RY1, P2RY14, P4HA3, PAPLN, PARM1, PC, PCBP3, PCYOX1, PDCD4, PDE8A, PEMT, PER1, PIGH, PIK3R1, PISD, PITPNM1, PLCL1, PLPP3, PLXNA2, PLXNA4, POMT2, POPDC1, PPIL6, PPM1H, PPM1K, PPP1CB, PRDM4, PREP, PRICKLE2, PRIMA1, PRKAB2, PRL, PROK1, PSD, PTPN11, PTPN18, PTPN5, PWWP3B, PXYLP1, PYGL, RADIL, RAI2, RAMP1, RAMP3, RAP1B, RAP2A, RASD1, RASL10B, RETREG1, RHOQ, RHOU, RIOK1, RMDN2, RNASEL, RNF13, RNF152, ROCK2, ROR2, RORB, RP2, RYR2, SAFB2, SAMD11, SAT1, SAXO6, SCARA5, SDK1, SEC62, SELENOK, SERINC1, SERTM2, SFR1, SGCB, SH2D2A, SH3BP5, SH3D19, SHISAL1, SIGMAR1, SIX2, SLC10A3, SLC10A6, SLC16A1, SLC2A8, SLC30A1, SLC37A3, SLC43A2, SLC44A2, SLC4A2, SLC66A3, SLC7A8, SMIM3, SNAI2, SNCA, SNX21, SOAT1, SP5, SPARCL1, SPTBN1, SPTSSA, SRBD1, SREBF1, SRI, ST3GAL1, STAR, STAT3, STAT5B, STON1, SYTL4, TBL1X, TBX2, TCEAL1, TCEAL3, TCEAL4, TCTA, TCTN1, TCTN3, TENT5A, TEX2, TFPI, THAP8, THSD7A, TIMP3, TLE2, TLE5, TLE6, TMED8, TMEM120A, TMEM14A, TMEM150A, TMEM167A, TMEM175, TMEM198, TMEM268, TMEM37, TMEM43, TMEM45A, TMEM87A, TMT1A, TMTC4, TMX1, TNFRSF1B, TPST1, TRIM35, TRIM67, TRPC4, TSC22D3, TSEN2, TSKU, TTLL12, TTPAL, TUBA3E, TUT7, TXN, TYMP, UBXN8, ULK4, USP15, USP25, UVRAG, VCF2, VGLL3, WASHC3, WHRN, WNT4, WT1, XYLT1, ZBTB16, ZDHHC1, ZDHHC16, ZEB1, ZFP92, ZHX1, ZHX3, ZNF438, ZNF843

Column: 42003_2024_5898_MOESM3_ESM.xlsx-Day8_Conserved_vs_Unique-Normal_Up_1_4
Genes (138): ABCC9, ABI3BP, ACACB, ACSL1, ADAMTS1, ADAMTS5, ADCY1, ADISSP, ADRA2C, AGFG2, AKAP13, ALDH3B1, APOD, ARHGEF19, ARHGEF26, AVPR1A, CCDC184, CCDC85A, CDKN1C, CEP126, CERS6, CFD, CHST10, CHST11, CHST2, CHST7, CNR1, COL28A1, COQ2, COQ4, CRISPLD2, CST3, CYB5R1, DISP1, DMAC2L, DYNC2H1, EBF4, EEIG1, ENPP1, EVA1C, FAM3C, FAM53B, FBLN5, FBXO32, FOXO1, FRMD3, FUZ, GAS1, GPR162, GPRC5B, GREB1, GSR, H2BC11, H2BC21, HAND2, HDAC4, HEXIM1, HS6ST1, HSPA2, IKZF2, IMPA2, INSRR, IQCK, ITPK1, KCTD12, KCTD7, KLHL13, KLHL25, LARGE1, LEFTY2, LHFPL6, LIPA, LMO3, LRPAP1, MAGIX, MAOB, MAPK7, MATCAP1, MCOLN1, MCUR1, MGAT2, MITF, MMP19, MMRN1, NAALAD2, NFIL3, NKAIN1, NTRK1, OMD, OSBPL5, PAPLN, PCBP3, PDCD4, PER1, PIK3R1, PITPNM1, PLXNA4, POMT2, PPM1K, PRIMA1, PSD, PWWP3B, RAI2, RAMP1, RASL10B, RBM20, RILPL2, RNF167, RORB, RYR2, SAFB2, SARS2, SDK1, SEMA5A, SERTM2, SH2D2A, SIK2, SIX2, SLC2A8, SLC43A2, SLC7A8, SNCA, STON1, SYTL4, TBL1X, TCEAL3, TCEAL4, TCTA, THAP8, THSD7A, TLE2, TMEM150A, TMEM37, TPST1, TSC22D3, WBP1, ZBTB16, ZFP92
